Paper: PMC3945730
Gene lists read by software from the paper's tables and supplementary files (Rummagene). Names were converted to human gene symbols, whatever the organism studied; row order is not kept.

Column: nihms519691.nxml--Gene
Caption: GACI (Fig. 2A). Sequencing of ENPP1 as one of the candidate genes for mutations (**Table 1**)  Candidate genes for GACI identified by shared homozygosity analysis in Family A with two affected patients with an unaffected siblingENPP1MGPADIPOQADIPOR1ABCC6
Genes (5): ABCC6 ADIPOQ ADIPOR1 ENPP1 MGP
